Source: Rummagene, which extracts columns of genes from supplementary tables. Genes are given as human symbols even where the study used another organism, and not in the table's order.

Genes (8): TP53, AKT1, BRAF, HRAS, PIK3CA, NRAS, KRAS, IDE
Column: 1471-2105-14-190.nxml--Unnamed_0; 1471-2105-14-190-S3.xlsx-NMC-Name; 1471-2105-14-190.pdf-1-Protein
Caption: where k is the total number of structures. In the case of the **1**  A comparison of the most significantiPAC and NMC p-values from the 8 proteins that were picked up by both algorithmsProteinKRASTP53BRAFPIK3CANRASHRASAKT1IDE

Genes (11): EGFR, IDE, HAO1, PIK3CA, EIF2AK2, BRAF, NRAS, AKT1, KRAS, TP53, HRAS
Column: 1471-2105-14-190-S3.xlsx-Name-Name; 1471-2105-14-190-S3.xlsx-3D-Name; 1471-2105-14-190-S4.xlsx-Structural_Comparison-Unnamed_0; 1471-2105-14-190-S5.xlsx-Protein_Level-iPACFound-Unnamed_0
Caption: iPAC and NMC identified 8 proteins that contained significant clusters. However, iPAC also identified **3**  Additional file 3Results Summary. A summary of each structure’s most significant p-value for both iPAC and NMC  Click here for file

Genes (774): B2M, DCLK2, PRAMEF12, RET, CPAMD8, APC, QSER1, GSS, ABL2, RPS6KB2, CELSR3, SLC7A2, ALK, CHRM2, DHX15, COL5A3, ODAD2, OR8U1, PKD2L1, PDS5B, TEP1, MAP2, F5, UTRN, SFMBT2, ZIM2, PAPPA2, ABCC12, AFM, FAM171B, PACS1, RPH3A, TTI1, ZNF615, KIF5A, TRIM24, NCAN, TINAG, TASOR2, CNGA3, LTN1, CDH6, PCDHB10, BPIFB3, ATP9A, NPHS1, MAN2B1, ROS1, BAZ1B, CD5L, TEX55, TRPC4, CPB1, CFAP61, TRIP12, SAMSN1, ZBTB41, GBF1, ZNF236, ERN1, GPR149, BANK1, HTR5A, SON, WDR5B, GOLGB1, SLC5A3, OTOF, TMEM132D, MYH10, ACCSL, MYO16, OR6A2, PKD1L1, FASTKD1, ADCY1, DNAI3, PTEN, ZNF267, MAP3K7, MYO3B, SGO2, SEC13, LAMA1, VPS13C, KEL, ZBTB43, SLIT3, RNF169, ADCY2, RREB1, KIF14, HCN1, KIF18A, KCNQ3, DCLK1, KPRP, IQGAP2, ANLN, CDH9, FER1L6, LIMA1, HIVEP2, GLRA3, LRRC8C, RTTN, DGCR8, GTF2E1, CYP11B1, ZNF277, MYO5C, MAST1, PIWIL1, MAP4K3, NEK4, TOM1, GP2, ZNF215, PAXBP1, KRT6A, SDC2, SEC23IP, ADNP2, CACNA1S, LAMB1, C9orf72, ZNF106, DYNC1H1, VPS16, FLT1, CDH1, CYP2A13, CPLX4, TMEM132B, BRSK1, OR5H2, ZNF222, ZNF582, C3, RYR1, SRCAP, CDK17, AGO3, SMARCB1, MYH15, BMX, ABCA12, GRIN3A, CDK12, VNN1, AURKC, SELE, PCDH15, PLA2G4F, MPO, CDH3, ST8SIA1, SPTAN1, NTRK3, ERVFRD-1, LGR4, PCSK2, SLC4A7, COL17A1, HHATL, PRKCH, ROR1, CRB1, OR2M2, SI, RALGAPA1, DMXL2, ABCA9, SEMA4F, KIT, WNK4, BUB1B, LRRC15, IARS2, GIGYF2, CASR, HTR1E, IL7R, RYK, PCSK9, SLC26A3, RIPK1, HPS3, XYLT1, ABCC11, ZKSCAN5, PCNT, GUCY2C, CDH4, SALL1, NKTR, HOXC6, KCNK9, SPTA1, KCNN2, OVGP1, TARS1, HMCN1, GLCE, MYO3A, COL15A1, KRAS, SYNE1, HLA-G, DYNC1I1, MYH7, SSH1, ECM1, DAG1, FGA, PCDHB11, KDR, SZT2, ATG3, ASCC3, CPN2, FLNB, ADCY5, OR8H3, EFEMP1, OR10A7, KMO, STAC3, CFAP58, PGAP1, KIF5B, AGTR1, BMS1, TGFBR2, GRM8, NRXN3, HCN4, GPR158, PDE3A, OBSCN, ERBB4, SCN10A, ANKRD35, KAT6B, FREM2, KCNA3, LRP1, KCTD3, NRP1, CTSL, NUP210L, FRY, ZNF354A, TESMIN, CNTN2, ZNF224, NBAS, LHCGR, INSRR, ZNF235, WDR17, TLN2, BMPR2, ITGAL, RWDD1, COL7A1, GOLGA3, PRKD3, WBP2NL, COL9A1, NOTCH1, ITPKB, LRP2, TNS3, IRAK1, LRRC7, DNAH5, WDFY3, PCDHA4, SCG2, CYFIP1, LCT, MET, BTBD3, SDC1, FAT2, ITK, SEC23A, CDHR2, PKDREJ, PDZD2, SLCO1C1, DDX39B, CDH8, COL3A1, TNRC6A, HCRTR2, KCNJ12, CPS1, ZFHX3, SLITRK3, MERTK, BRINP2, UBAP2L, DSP, SUPT6H, MYT1, SPG11, SLC16A4, ZNF804A, FCGBP, MYH3, PMPCB, PCDHA3, AXL, PTCH1, NEBL, ANKRD30A, SNRNP200, GART, SUMF2, OCA2, TAF6L, SVIL, WNK1, TUBA4A, AKT1, NRAS, WNK3, MTTP, IRF6, IDE, TEX15, DSCAML1, MAP4, CAMTA1, SIM1, PRDM9, GPR179, CUX1, NRXN1, EPS8, INSC, UNC5C, IGSF10, OR9Q2, FBN2, ELAVL2, ENAM, SNTG1, DIDO1, HRAS, SAP130, STAB2, GMCL1, WHRN, EXOC1, CAMK4, PIK3CA, FLG, BDKRB1, PRKAA2, NCKAP1L, ADGRL4, CYP2C18, APOD, FMO5, EXOC4, EPHA3, NDST3, IRAK3, FGD6, TNIK, YBX1, ZNF479, GPC5, ATP11B, BSN, MAP2K4, RNF213, PHF20, TDRD6, FRK, TMPRSS15, GOLGA4, UBAP2, LRFN5, ABCA1, PALD1, CHMP4A, BLTP1, IFT140, CEP250, CFTR, DENND2A, PRPH2, PABPC3, ZNF25, YTHDF1, SIGLEC12, ARID5B, DLG2, TNS1, ST18, COL5A1, DOCK2, MYH2, FAP, PCDHB15, SLC24A2, KRT6B, S1PR1, SV2A, ATM, MYH8, DLGAP5, ZNF605, TRPV5, CYP7B1, OR5B2, GNPAT, CDH18, MIB1, PEG3, SORL1, FSHR, AGBL2, DAGLA, POGZ, TTC17, FLACC1, ADCY8, CUX2, EXPH5, SF3B1, TIMELESS, USH2A, BBOX1, MKI67, FGFR3, ZNF536, MAN2B2, CDH10, BNC1, EIF2B5, NCF2, RB1, TRPM7, CLEC4F, ADGRF4, ZNF311, MMRN1, NCAM2, PALM2AKAP2, SEC14L3, VPS52, DYSF, CDK15, LRP1B, MOV10, SYCP2, PRMT8, CTNNB1, PPBP, FER, GJA8, PCDHA2, ZNF804B, MAP3K4, MTOR, OSBPL1A, WDR7, SLCO5A1, ATP1A2, CCT5, MYOM2, HSPG2, EGFR, NRAP, PLD5, ATR, LARP4B, PGLYRP4, SLIT2, EPHA8, KIF2B, ACACB, PDE11A, CUL9, MORC3, CCIN, CACNA2D1, TYR, FAM20B, EDC4, PAK3, SPOCD1, RBM19, TBC1D1, NTM, HAO1, UNC13B, GRID2, OSBPL11, DLG5, CYP2C19, KIR3DL1, OR5D16, RUSC2, PRKCA, EPHA7, PATJ, XIRP2, GPR141, TMC2, RB1CC1, PAK5, TLR4, CIT, SLC20A1, PCDHB3, OPRK1, SYNRG, STK31, CDH2, ADAR, IL12RB2, GCNT4, SLC28A2, PDE6B, EXD2, POPDC3, FAM135B, UBQLN3, PARP4, SLC2A12, ARID2, CUBN, DYRK1B, F2, FLT4, ZNF496, TTF2, IQCC, P2RY13, TEK, IQGAP1, LRRTM1, IGF2R, CTR9, ROR2, FMN2, TMC1, CNTN3, PCDH20, ZNF132, MIDEAS, MYH1, PCDHGC4, CHRM3, CSMD2, ZBTB5, COL16A1, OR8K1, DPP4, CDH22, TBC1D2, TBC1D4, LILRB1, BRAF, RIMS4, SGIP1, SLC27A2, CD22, TNC, KCNH7, NTRK1, DTX3L, COL25A1, ADORA3, RBM12, PMEL, IGSF22, CNTNAP2, ADCY9, COPG1, KCNS3, APOB, TLL2, PDGFRA, TRPM1, FAM184A, ARMH4, ZBTB38, AMHR2, THEMIS, PRKCI, LCLAT1, FBN3, COL5A2, LMCD1, SYNPO2, ADGRG7, PCDHB2, ZNF285, VPS13A, MYLK, ODAM, ZNF585B, H3C2, TRAPPC8, PRICKLE1, SORCS3, CD163L1, KCNQ5, ABCA4, DZIP3, MELK, DCC, MAST2, TAF1, AMBN, EPB41L3, EPHB1, GABRA6, NIBAN1, MTMR6, TP53, SCAMP3, STXBP5L, MUSK, DAPK3, PDE10A, MTHFR, TUBGCP5, CIZ1, NES, LRRTM3, CLGN, DNAAF1, MC2R, INSR, ANKRD27, DSG4, XRN1, HEATR1, TRPM3, PCDHGC5, HTR1F, CCKBR, SETX, NEK1, ATP12A, MYH4, KIAA1614, TRPC3, IYD, MLIP, ZNF713, NOX4, PHTF1, F11R, EVC2, ZNF624, CD163, UTP14C, AGXT2, PKP4, ZNF16, MIA3, PCDHB7, RBM6, CD19, RPS6KA2, GPNMB, LPIN1, MDN1, DNAH9, DSCAM, ZKSCAN1, PLEKHF2, ZBTB18, TG, MACF1, CRTAC1, PTK7, CNTN6, CIROZ, DSEL, COBL, CCAR1, TBX5, ZFYVE16, PKN1, ZBED4, MAS1L, TF, MAP3K10, GCN1, EIF2AK2, RP1, PPIG, ACTN2, OR5T3, KCNA4, ACVR1, PRKD1, SLCO1B1, SIPA1L1, MAGI2, TUBA3C, PROKR2, PODXL2, SLIT1, EPHA1, GPRIN3, ADGRE3, TRIO, PRKDC, COL6A3, PER3, ABCA6, CEP135, RNASEL, LYST, MANEA, PUM3, CDH17, STK38, ETAA1, BLTP2, CSRNP3, LAMA2, LRBA, KLHL32, ABCA3, H2BC9, CELSR2, GJA1, ATF6, PASK, COL24A1, IQUB, DSG1, ATP8A2, CSPP1, COL4A4, SAMD9, CTTNBP2, FAM111A, ASPH, CPSF2, TMEM59L, TESK2, KIAA1217, SCAND3, CRY1, B3GNT4, PAPPA, PKHD1, PNN, PIWIL3, FRS3, CNGB3, CILP, ANK3, MYLK2, PCSK5, PGLYRP3, SLCO2A1, NRDE2, TLR6, ZEB1, TRRAP
Column: 1471-2105-14-190-S2.xlsx-ProteinStructureChain-Name
Caption: of the protein. In all, this process resulted in 1,904 structures. See “Additional file **2**  Additional file 2Structure Files. A detailed list of which protein-structure combinations were used and what side-chains were selected  Click here for file

Genes (140): IDE, RET, TRIO, B2M, NTRK1, PASK, CUX2, GSS, SLIT2, S1PR1, CUBN, HAO1, PAK5, EGFR, ROR2, KIF18A, CYP2C18, ZKSCAN5, PKN1, PATJ, ABL2, SI, AKT1, ERBB4, GART, PCSK9, TP53, BUB1B, RB1, NCAM2, DSP, NCF2, TAF1, NRAS, MERTK, TLR4, PGLYRP3, EPHA3, FLT1, BRAF, IQGAP1, RNASEL, FGFR3, PRKCI, FER, NKTR, DAPK3, RBM12, ACACB, PRKCA, HLA-G, OSBPL11, TBC1D4, TEK, PTEN, PRKCH, TF, ANLN, F2, PABPC3, CTSL, DCC, CUL9, BMPR2, SAMSN1, DOCK2, ZNF224, KDR, TBX5, NEK1, PIK3CA, EPB41L3, ADAR, DCLK1, MAP2K4, IL7R, KIF5B, MET, LRBA, CPB1, CNGA3, NTRK3, KIR3DL1, KRAS, DDX39B, KIT, FRS3, CAMK4, COL9A1, FAP, MAP3K7, H3C2, CYP2A13, INSR, BBOX1, NOTCH1, TBC1D1, TNIK, EPHA7, RWDD1, SPTAN1, DPP4, BMX, PDE10A, EIF2AK2, CTNNB1, FGA, TOM1, SUMF2, ITK, SEC13, SEC23A, WHRN, SLCO2A1, APOD, IGF2R, EPHA8, ACVR1, APC, FLNB, F11R, MTMR6, CYFIP1, NRP1, EIF2B5, MYH7, MAGI2, HRAS, FSHR, PPBP, CDH1, F5, CHRM2, ACTN2, UBQLN3, EPHA1, OPRK1, GTF2E1, HCN4, ERN1
Column: 1471-2105-14-190-S2.xlsx-AnalyzedStructures-Name

Paper: PMC3691676
